Paper: PMC12203903
Gene lists read by software from the paper's tables and supplementary files (Rummagene). Names were converted to human gene symbols, whatever the organism studied; row order is not kept.

Column: tohm-15-1-971-s1.pdf-6-QDPR_SPR
Genes (8): ADAR FOXG1 IRF2BPL SLC19A3 SLC6A3 TUBB4A VAC14 VPS11

Column: tohm-15-1-971-s1.pdf-7-Unnamed_0
Genes (6): ACTB BCAP31 FITM2 GLB1 HPRT1 SQSTM1

Column: tohm-15-1-971-s1.pdf-9-Unnamed_0
Genes (9): ATN1 ATXN10 BEAN1 CACNA1A FGF14 FMR1 NOP56 RFC1 TBP

Column: tohm-15-1-971-s1.pdf-12-Unnamed_0
Genes (5): ANO10 ITPR1 KCND3 SPTBN2 SYNE1

Column: tohm-15-1-971-s1.pdf-15-Unnamed_0
Genes (7): ASAH1 DHDDS GOSR2 HTT NUS1 PRICKLE1 SGCE
